Paper: PMC4286396
Gene lists read by software from the paper's tables and supplementary files (Rummagene). Names were converted to human gene symbols, whatever the organism studied; row order is not kept.

Column: v1.xml-Table_2-Unnamed_0
Genes (13): BACE1 BDNF BOK CCPG1 EPHB2 FADS1 GDNF HAS2 MRPL28 NPPA RAPGEF3 SLC39A5 WDR83
